Gene lists read by software from the paper's tables and supplementary files (Rummagene). Names were converted to human gene symbols, whatever the organism studied; row order is not kept.

Genes (5): HDAC1 HDAC2 HDAC3 HDAC4 HDAC5
Column: IENZ_39_2409771.nxml-Table_2-Cpd

Paper: PMC11463018
